Paper: PMC6585112
Source: Rummagene, which extracts columns of genes from supplementary tables. Genes are given as human symbols even where the study used another organism, and not in the table's order.

Column: fneur-10-00619.nxml--Gene
Caption: the general population. A detailed description of the NGS panel has been summarized in **Table 1**  Customized NGS panel utilized for LGMD diagnosisDESDNAJB6EMDMYOTLMNACAV3TNPO3CAPN3DYSFSGCGSGCASGCBSGCDTCAPFKTNANO5FKRPSMCHD1
Genes (18): TCAP, SMCHD1, SGCD, CAV3, LMNA, DES, ANO5, SGCA, MYOT, DYSF, SGCB, FKTN, EMD, DNAJB6, CAPN3, FKRP, SGCG, TNPO3
